Paper: PMC5498659 (part 2 of 2)
Gene lists read by software from the paper's tables and supplementary files (Rummagene). Names were converted to human gene symbols, whatever the organism studied; row order is not kept.

Column: 41598_2017_4961_MOESM2_ESM.xls-Supplementary_Data_file_songtc-Unnamed_18
Caption: Dataset 1
Genes (78): TGFB2, MSH2, RPA3, XRCC3, POLR2E, H2AX, EFNA1, SPG7, ITGA2B, MAP2K6, TGFBR3, MDM2, PDGFB, TGFB1, MAP1LC3B, PIK3CG, GDNF, ITGAV, MEN1, IL36RN, ICOSLG, CDKN2B, VIM, CCL5, OGT, POLD4, CXCL10, PRKCA, NODAL, INHA, FN1, LEP, LAMA2, VEGFA, IL10, HK2, SOX4, KHSRP, NDUFV2, IQGAP1, BMP2, C5, NOG, FGF23, RFC1, STAB1, MMP3, IL6, SUN1, COX7A2, POLL, NOTCH1, CLN3, NFKB1, COL21A1, PRKAA1, GALNT7, SOS1, SDHA, PRLR, PTEN, RAD18, GNPTAB, ATM, NFKBIA, MYBL2, JAG1, MYC, PPA1, TDG, ITGB2, SMAD4, ITGB4, TNF, UBA7, ZEB2, RASSF1, MMP20

Column: 41598_2017_4961_MOESM2_ESM.xls-Supplementary_Data_file_songtc-Unnamed_19
Caption: Dataset 1
Genes (70): MCAM, MYB, LAMA3, PLD1, RAD23A, TP53, CCL7, SDHB, CTSB, CD44, RUNX3, INHBA, IL36A, PTX3, HK3, NPY, XRCC4, TNF, UNG, MAPK14, RB1, AMH, MUTYH, TNFSF14, RAD51, BRCA1, COL22A1, RTEL1, POLD2, MSH3, RGS19, ERCC3, KIT, POMGNT1, COX6A1, ITGB5, VEGFA, GPI, TIMP1, FGF6, SRF, ITGAX, TGFBRAP1, PPARA, RARA, FST, CCL2, GALNT8, LIG1, IGBP1, CASP1, PRKCB, STAT1, GNPTG, IL1B, MDK, ITGB1, STK11, EFNA3, MMP21, RFC4, ATP6V1G2, TGFB3, MMP9, MYC, MT-ND4L, CXCL2, ITGB3, NOTCH1, NRAS

Column: 41598_2017_4961_MOESM2_ESM.xls-Supplementary_Data_file_songtc-Unnamed_20
Caption: Dataset 1
Genes (68): NDP, TP53, STRADB, CXCL3, CDC25A, XRCC1, IL1RN, EFNB2, XPA, PFKM, RAD23B, CDKN2C, LEFTY1, CXCR4, MMP23B, PTP4A1, RFC2, CD14, GDF2, COL1A1, LEP, SGCE, EGFR, CREBBP, TGFB1I1, FGF9, ULK1, MGAT5, ITGB4, MMP2, HEXA, CCL7, ATP5ME, H2AC7, SDHC, PAX8, MYC, LAMB1, PRKCZ, CD28, VCP, IGF2, MORC3, PLD2, CCL8, MSN, RPL28, VEGFC, IL3, RAD51B, MT-CO2, TIMP1, PIK3CA, IL36B, RBL2, MUS81, NDUFS3, MS4A1, AMHR2, RARA, PTX3, COL4A1, MDC1, GALNT9, S100A4, SMG6, ITGB1, XRCC5

Column: 41598_2017_4961_MOESM2_ESM.xls-Supplementary_Data_file_songtc-Unnamed_21
Caption: Dataset 1
Genes (66): HIF1AN, IL1R1, MTSS1, CD3E, ENO1, MYC, SERPINB5, LTBP1, TCEA1, TEP1, PFKL, GDF3, VCAN, ANGPTL3, CRP, PML, IGFBP1, FEN1, GALNT16, LMNB1, PPA2, REV1, MYCN, SERPINE1, PTEN, SMAD2, ITGB2, NRG1, ITGB5, HEXB, RPA1, DAPK1, EGF, PLK1, RPS2, SDHD, TP53, COL4A2, CCR1, TSC22D1, ATG4A, ADM, CDC25C, MIF, PINX1, COL3A1, RGS1, COX7B2, VEGFD, ERBB3, RHEB, MMP23B, VEGFA, CXCL5, FST, TGFB1I1, RAD50, MMP3, CXCL12, XRCC6, PLAU, LAMB3, INHA, NDUFS7, POLE2, SPP1

Column: 41598_2017_4961_MOESM2_ESM.xls-Supplementary_Data_file_songtc-Unnamed_22
Caption: Dataset 1
Genes (63): MAN1A1, IL1RN, MMP14, PPARG, NF1, NFKB1, PRKCA, IL1A, PDGFRB, SEMA4A, CCR2, MMP24, PFKP, EPO, RPS6KA1, THBS3, TGFB1, PCNA, EPHB4, TERF2, CDKN2D, SMAD4, ADGRB1, H2BC17, INHA, RBX1, RARA, EP300, RFC5, ICOSLG, CYBB, DRAM1, COL4A3, POLR2A, BRIP1, RPA3, INHBA, IL18, IGF1, ZEB1, TSC1, LAMC1, TCL1A, TERF1, MT-ND4, SNAI1, MMP9, TGIF1, GALNTL5, CXCL6, LTBP2, FH, NOTCH1, IL10, TSC22D1, SNRNP70, ATG4B, ATP6V0A1, TWIST1, ITGB3, NRTN, CDK4, CD81

Column: 41598_2017_4961_MOESM2_ESM.xls-Supplementary_Data_file_songtc-Unnamed_23
Caption: Dataset 1
Genes (56): LHPP, MAN1A2, IL6, LTBP4, VEGFA, RAF1, TERF2, NFKB1, COL4A4, PIK3CA, SNAI2, COL4A3, IFNB1, STK11, HYOU1, TSC2, MMP15, IL10, FGFR3, PTK2, RPS27A, TERF2IP, NTF3, LY96, RFC3, EIF2AK3, SLK, TGFB1I1, PPP2R1A, INHBA, YY1, RPS6KA2, THBS1, RGS2, IRAK2, MMP25, PKLR, MDH1, ITGB4, IQGAP1, TGFBI, ATG4C, PTAFR, ADM, TDP1, E2F1, CXCL9, JAG1, RPA1, XPA, GALNTL6, CCR3, IL11, IGFBP3, NDUFB8, IL1B

Column: 41598_2017_4961_MOESM2_ESM.xls-Supplementary_Data_file_songtc-Unnamed_24
Caption: Dataset 1
Genes (53): SNAI3, FADD, INHBB, PTN, MDH2, CCR4, TNFSF10, THBS2, TGIF1, PPP2R1B, IL10, POLD1, VEGFA, HGF, NFKB1, COL4A5, ATP6V1G3, GCNT1, RARA, SPARC, PLAU, KIT, RPS6KA5, MDK, SOX10, RPA1, PPP2CA, IL12B, MAN1B1, RAC1, MT-ND1, MYC, THBS1, NODAL, TP73, YWHAQ, UBA52, MMP16, XPC, POLD2, E2F1, AGPAT2, TLR2, ATG4D, XAB2, IL6, TERF2IP, PML, MMP26, NOS2, CXCL8, MYD88, ITGB5

Column: 41598_2017_4961_MOESM2_ESM.xls-Supplementary_Data_file_songtc-Unnamed_25
Caption: Dataset 1
Genes (51): MMP27, PRKCA, TERT, PDGFB, UBE2B, NDP, MAN1C1, TSC1, PPP2CB, SOX10, BGLAP, CD40, RRAGA, CCR7, LAMA5, RBL1, TGFB2, POLD1, FAS, NDUFC1, PRIM1, NCAM1, CLEC3B, XPA, RARA, PCNA, IL2, GLB1, TLR4, INHA, GCNT3, XRCC1, BMP1, IGF1, MOCS3, H2BC3, CXCR4, IL18, ITGB6, RB1, PEA15, SERPINE1, COL4A6, GABARAP, PC, ATP6V1H, NR0B1, NOS2, REL, NFKB1, VEGFA

Column: 41598_2017_4961_MOESM2_ESM.xls-Supplementary_Data_file_songtc-Unnamed_26
Caption: Dataset 1
Genes (50): POLE, ITGB3, CD27, SPARC, NUDT2, RPA3, ENO1, PGK1, COL15A1, MAN2A1, DLX2, TLR1, INHA, ATG10, ITGB7, NRG1, SPP1, PRKCA, ERCC5, INHBA, NCK1, CD40, TINF2, IL4, NDUFB4, BGLAP, PRKCB, ATP6V1B2, PECAM1, PCK1, SERPINB2, TNF, GCNT4, VHL, XRCC2, TNC, RB1, PPP2CB, MMP28, RRAGB, PTEN, PRIM2, ROS1, HDAC1, NRP1, S100A12, BMP7, TGFB3, XPC, EPHB2

Column: 41598_2017_4961_MOESM2_ESM.xls-Supplementary_Data_file_songtc-Unnamed_27
Caption: Dataset 1
Genes (46): ATG16L1, HMOX1, OGT, BMP1, NRP2, TLR1, RARA, ITGB8, ID1, ESR1, XRCC3, COL3A1, TNKS, AICDA, SERPINE1, NRTN, ATP6V1C2, CUL4A, HTT, WT1, RUNX1, DNA2, REL, PGAM1, TLR10, TGFB1, RB1, CD40LG, INHBA, PCK2, SELE, MAN2A2, TMEFF1, RFC4, PDGFA, COL18A1, INHBB, NCK2, RRAGC, TH, INHA, VTN, NDUFV1, FGFR4, STEAP1, POLR2B

Column: 41598_2017_4961_MOESM2_ESM.xls-Supplementary_Data_file_songtc-Unnamed_28
Caption: Dataset 1
Genes (43): CUL4B, ATP5F1C, ID2, SRC, TEK, NDUFA3, BLNK, FLT4, MAN2B1, BMP2, NTF3, SELL, TERF1, COL13A1, PDGFB, POFUT1, IRAK1, TST, TWIST1, PGAM2, WWOX, CEBPB, SART1, SIRT1, TNKS2, MCL1, STAB1, SMAD2, INHBB, PDHA2, ATG16L2, TLR3, TGFB2, TCF4, TLR2, RFC2, NAA10, IFNA2, SFTPD, GTF2H1, INHBA, RUNX1, RRAGD

Column: 41598_2017_4961_MOESM2_ESM.xls-Supplementary_Data_file_songtc-Unnamed_29
Caption: Dataset 1
Genes (42): SELP, TGFA, PLAU, MYOD1, TLR3, TPI1, NDUFS1, RPA3, TELO2, LEFTY1, IFNG, NFKB2, TLR6, BMP3, XRCC1, CDC42, MANBA, UCP2, XRCC5, SMAD3, TRIM25, POLE2, ATP5PO, TGFB1, KISS1R, ANGPTL4, JUNB, POFUT2, VCAN, SPARC, ATG3, PTN, BRCA1, PDHA1, COL17A1, TNFSF14, TIMP1, CHST15, CRP, STAT3, INHBB, RUNX3

Column: 41598_2017_4961_MOESM2_ESM.xls-Supplementary_Data_file_songtc-Unnamed_30
Caption: Dataset 1
Genes (39): ZHX2, IGF1, WNT11, SNRPN, VEGFA, SGCE, PECAM1, COL23A1, NDUFA1, H2BC5, RFC4, FEN1, NODAL, SERPINA1, HDAC4, EGR1, CD2, TLR4, PDHB, SMAD4, BMP4, ATG4A, SERPINE1, TGFB2, TLR9, TMEFF1, JAG1, PKM, USP10, ATP6V0A4, SOX4, CXCL1, POMGNT1, TGFB1, CXCR2, GNA11, VCAN, XRCC6, MGAT1

Column: 41598_2017_4961_MOESM2_ESM.xls-Supplementary_Data_file_songtc-Unnamed_31
Caption: Dataset 1
Genes (35): RFC5, TGFB2, TLR6, TMEM132A, PKLR, RFC2, CD4, ATG4B, ALDH1A3, PF4, MET, POMT1, TGFB3, MGAT2, STAT3, INS, PCLAF, SP1, JAG2, ATP5MF, PDGFC, BMP5, DLAT, CXCL10, COL25A1, C5, HDAC5, JUN, HYOU1, H4C8, STAT1, SERPINE1, SPG7, WNT5A, NDUFA10

Column: 41598_2017_4961_MOESM2_ESM.xls-Supplementary_Data_file_songtc-Unnamed_32
Caption: Dataset 1
Genes (33): CTNNB1, SSB, NR4A3, MAPK8, PKM, KRAS, TLR8, ATP6V1G1, BAMBI, VCAM1, LTBP4, RFC1, POLD3, NDUFAB1, TWIST1, RFC3, MGAT3, CCL2, MAN2B1, COL6A1, TGFBR1, HDAC7, ATG4C, POMT2, TREM1, CXCL2, WNT5B, PROK2, BMP6, CDKN1A, ME1, TGFB1, CD80

Column: 41598_2017_4961_MOESM2_ESM.xls-Supplementary_Data_file_songtc-Unnamed_33
Caption: Dataset 1
Genes (32): PLAUR, CCL11, BMPER, CD86, SERPINF1, PTTG1, DDB1, MSTN, VCAN, ATP6V0A2, TNF, HDAC9, COL6A2, NDUFC2, ATG4D, TGFB1, NFKB1, BMP7, CXCL3, POLR2I, POLD2, MDK, POLE, ST3GAL1, MGAT4A, CXCR4, FZD7, CDKN1B, GCK, PLOD3, TLR9, MPC1

Column: 41598_2017_4961_MOESM2_ESM.xls-Supplementary_Data_file_songtc-Unnamed_34
Caption: Dataset 1
Genes (30): CENPA, HBEGF, POLA2, ST3GAL2, ATP5MC2, RFC5, COL6A3, NRG1, ATG7, IL12B, IL10, USP43, GSK3B, TNF, MGAT4B, CCL2, BMPR2, EGR1, CXCL5, PIK3CG, NDUFS6, VIM, IFNGR1, TNFAIP2, PSMB3, PPP2R5D, RORB, CDKN2B, TP53, MPC2

Column: 41598_2017_4961_MOESM2_ESM.xls-Supplementary_Data_file_songtc-Unnamed_35
Caption: Dataset 1
Genes (29): CXCL6, OSGIN1, WNT11, HAND2, CDH5, IGF1, ATG9A, POLD3, SSTR2, PRIM1, ST6GALNAC1, RFC3, CHRD, MGAT4C, NDUFS8, IL2, IFNGR2, VPS13A, IL11, PRKAA1, NPLOC4, ATP5PF, TP73, COL6A5, CER1, PDHA1, IFNG, TOLLIP, SUMO2

Column: 41598_2017_4961_MOESM2_ESM.xls-Supplementary_Data_file_songtc-Unnamed_36
Caption: Dataset 1
Genes (28): SPHK1, IL1A, GABARAP, IL4, COL1A1, TERF2, IGFBP3, ST8SIA3, PDHA2, ATP5F1B, CXCL9, UFD1, TSC1, TUBA4A, PTEN, MGAT5, NDUFB2, PGF, IRF4, COL7A1, TSHR, IL12RB2, TNNT1, CHRD, CETN2, COL18A1, WNT5A, PRIM2

Column: 41598_2017_4961_MOESM2_ESM.xls-Supplementary_Data_file_songtc-Unnamed_37
Caption: Dataset 1
Genes (26): INHA, ATP5MG, DENR, SNCA, COL1A2, DNA2, GDF10, VHL, NOS2, WNT5B, SLCO1A2, PPBP, IGFBP7, MGAT5B, NDUFB11, IL1B, CST3, ST8SIA6, COL8A1, H3-4, FOS, S1PR1, POLD2, PDHB, GABARAPL2, RCHY1

Column: 41598_2017_4961_MOESM2_ESM.xls-Supplementary_Data_file_songtc-Unnamed_38
Caption: Dataset 1
Genes (22): H2AC20, IRF3, TERF1, WT1, SPP1, ATP5F1A, ENG, NDUFB1, EWSR1, SOCS5, MOGS, NFKB1, HDAC4, COL8A2, INHBA, SQSTM1, RAB24, SPRTN, GDF11, COLEC12, IGF1, LIG3

Column: 41598_2017_4961_MOESM2_ESM.xls-Supplementary_Data_file_songtc-Unnamed_39
Caption: Dataset 1
Genes (23): IL10, TGFB1, HSPA2, H2BC21, CD27, HRAS, COL10A1, NAGPA, DRAM1, CDK7, CYBB, IRF5, IGF1, ZHX2, ATP6V1C1, NDUFB3, INHA, KLF6, NFKBIA, CRIPTO, MECOM, POLD4, ITGAV

Column: 41598_2017_4961_MOESM2_ESM.xls-Supplementary_Data_file_songtc-Unnamed_40
Caption: Dataset 1
Genes (22): IRF7, FKBP1B, TGFB1, IL10RB, RAD18, H2AC18, TNNT1, CD2, POLE2, ITGB3, CD27, TGM2, CCNH, MYC, COL11A1, NEU1, GABARAP, INHBA, NDUFA9, ATP6V1A, LY96, IGF2

Column: 41598_2017_4961_MOESM2_ESM.xls-Supplementary_Data_file_songtc-Unnamed_41
Caption: Dataset 1
Genes (19): INHA, NOG, NFKB1, COL11A2, CD5, VEGFC, DTL, H2BC26, FST, NEU2, TNF, EVA1A, MT-ND3, MNAT1, H2BC5, MT-ATP8, SET, IL18RAP, THBS1

Column: 41598_2017_4961_MOESM2_ESM.xls-Supplementary_Data_file_songtc-Unnamed_42
Caption: Dataset 1
Genes (19): ATP12A, H2AC6, IL1A, TNFSF10, HIPK2, NEU3, THBS2, SRC, ATG3, COL27A1, POLR2H, MT-ND2, RB1, IFNA1, H4C8, CAMP, INHBA, CD7, POLK

Column: 41598_2017_4961_MOESM2_ESM.xls-Supplementary_Data_file_songtc-Unnamed_43
Caption: Dataset 1
Genes (18): CNMD, ATP6V0D2, H2BC9, COL28A1, IFNB1, SYK, BMP2, NEU4, DEFB4A, SERPINB2, POLR2J, CSF2, IL1B, TP53, REV1, ATG7, NBL1, NDUFS2

Column: 41598_2017_4961_MOESM2_ESM.xls-Supplementary_Data_file_songtc-Unnamed_44
Caption: Dataset 1
Genes (18): NDUFB5, ATG4A, IL38, MAD2L2, LALBA, POLR2K, BMP3, TRPM1, NOG, IFNB1, IL1A, UBE2I, TP73, LEP, H2BC1, ATP6V1F, IGF1, PRKCSH

Column: 41598_2017_4961_MOESM2_ESM.xls-Supplementary_Data_file_songtc-Unnamed_45
Caption: Dataset 1
Genes (17): RAD23A, ATG4B, BAX, IL1R1, MMP2, TCIRG1, POLE, BMP4, LBP, IGF1R, ACD, NDUFA8, ST6GAL1, IL1B, IFNG, POLI, PLAU

Column: 41598_2017_4961_MOESM2_ESM.xls-Supplementary_Data_file_songtc-Unnamed_46
Caption: Dataset 1
Genes (17): MMP9, LTF, IGFBP3, H2BC15, IL10, BMP5, ST8SIA2, CDKN1B, IL38, ATG4C, POLH, RBBP4, RAD23B, NDUFA7, RUNX1, IL1RAP, ATP5MC1

Column: 41598_2017_4961_MOESM2_ESM.xls-Supplementary_Data_file_songtc-Unnamed_47
Caption: Dataset 1
Genes (17): CDKN2A, ITGB3BP, IL12A, LYZ, IL1RN, IGFBP5, ATP5MC3, PLAU, ST8SIA3, ATG4D, ELL, ZBTB32, H2AC14, IL36RN, BMP6, NDUFB10, SMURF1

Column: 41598_2017_4961_MOESM2_ESM.xls-Supplementary_Data_file_songtc-Unnamed_48
Caption: Dataset 1
Genes (13): SUMO3, ATR, ST8SIA4, ATP6V1E1, IGFBP7, PLG, IL13, IL22, BMP7, NOS2, IL36A, H2BC14, IFNG

Column: 41598_2017_4961_MOESM2_ESM.xls-Supplementary_Data_file_songtc-Unnamed_49
Caption: Dataset 1
Genes (12): PTEN, HRAS, POLA2, BMP8B, H2BC13, IL37, PGLYRP1, IL3, CXCL8, TIMP1, ST8SIA6, POLE2

Column: 41598_2017_4961_MOESM2_ESM.xls-Supplementary_Data_file_songtc-Unnamed_50
Caption: Dataset 1
Genes (12): INHA, IL4, TINF2, SMC1A, MAP2K1, CXCR1, PGLYRP2, ACTB, IL36B, RB1, UGGT1, TIMP2

Column: 41598_2017_4961_MOESM2_ESM.xls-Supplementary_Data_file_songtc-Unnamed_51
Caption: Dataset 1
Genes (12): TGFB1, WRAP53, MAP2K3, IL36G, UBE2N, UGGT2, IL5, TIMP3, PGLYRP3, POLD3, CXCR2, INHBA

Column: 41598_2017_4961_MOESM2_ESM.xls-Supplementary_Data_file_songtc-Unnamed_52
Caption: Dataset 1
Genes (11): AKT1, TP53, INHBB, PPBP, IL6, COPS2, SYCP1, MAP2K6, POLD4, TLR2, IL9

Column: 41598_2017_4961_MOESM2_ESM.xls-Supplementary_Data_file_songtc-Unnamed_53
Caption: Dataset 1
Genes (11): S100A12, TNF, TLR4, AMH, TERF2, TP73, HIF1A, POT1, POLR2F, ITGB2, MAPK14

Column: 41598_2017_4961_MOESM2_ESM.xls-Supplementary_Data_file_songtc-Unnamed_54
Caption: Dataset 1
Genes (11): ALDH1A3, HPSE, NHP2, ADA2, TLR3, RBBP7, TLR9, CHUK, EIF2AK3, SUMO2, KNG1

Column: 41598_2017_4961_MOESM2_ESM.xls-Supplementary_Data_file_songtc-Unnamed_55
Caption: Dataset 1
Genes (11): CSF2, POLR2G, TLR6, H3-4, TERF2IP, LY96, ID1, HRAS, IFNA2, CD40, IRAK2

Column: 41598_2017_4961_MOESM2_ESM.xls-Supplementary_Data_file_songtc-Unnamed_56
Caption: Dataset 1
Genes (10): CD28, POLR2L, CSF3, TLR9, IFNA4, MAPK14, ID3, MYD88, H2AC20, RUVBL2

Column: 41598_2017_4961_MOESM2_ESM.xls-Supplementary_Data_file_songtc-Unnamed_57
Caption: Dataset 1
Genes (11): RUVBL1, NLRC4, NFATC3, RBX1, NOTCH4, TLR1, H2BC21, DKK1, CD86, IFNG, NOX4

Column: 41598_2017_4961_MOESM2_ESM.xls-Supplementary_Data_file_songtc-Unnamed_58
Caption: Dataset 1
Genes (10): HLA-DRA, H2AC18, PRKCD, NFKB1, PTGS1, FGF7, TLR3, DMBT1, RPS27A, ARSA

Column: 41598_2017_4961_MOESM2_ESM.xls-Supplementary_Data_file_songtc-Unnamed_59
Caption: Dataset 1
Genes (9): CENPP, NOS2, TLR4, SOD1, IFNG, IRF1, CTSS, UBA52, LEFTY1

Column: 41598_2017_4961_MOESM2_ESM.xls-Supplementary_Data_file_songtc-Unnamed_60
Caption: Dataset 1
Genes (9): NCF4, LEFTY2, SUMO1, TLR6, MIS18BP1, NR3C1, SOD2, EIF4G1, IFNGR1

Column: 41598_2017_4961_MOESM2_ESM.xls-Supplementary_Data_file_songtc-Unnamed_61
Caption: Dataset 1
Genes (9): LIF, NFKBIA, UBE2I, RIPK2, IFNGR2, CENPU, ESR1, ATM, TLR8

Column: 41598_2017_4961_MOESM2_ESM.xls-Supplementary_Data_file_songtc-Unnamed_62
Caption: Dataset 1
Genes (8): CENPQ, TIRAP, GADD45A, LTBP4, IL12A, XPC, GAA, TRAF6

Column: 41598_2017_4961_MOESM2_ESM.xls-Supplementary_Data_file_songtc-Unnamed_63
Caption: Dataset 1
Genes (7): TLR1, ERCC6, NGF, SYCP3, NBN, IL12B, HGS

Column: 41598_2017_4961_MOESM2_ESM.xls-Supplementary_Data_file_songtc-Unnamed_64
Caption: Dataset 1
Genes (7): TLR2, NODAL, MAPK14, IL12RB1, POLE, PCNA, H2BC26

Column: 41598_2017_4961_MOESM2_ESM.xls-Supplementary_Data_file_songtc-Unnamed_65
Caption: Dataset 1
Genes (7): TLR3, STAG2, TGFB1, IL12RB2, PIK3C3, EP300, TERF2

Column: 41598_2017_4961_MOESM2_ESM.xls-Supplementary_Data_file_songtc-Unnamed_66
Caption: Dataset 1
Genes (7): GPS1, THPO, PIK3R4, HJURP, TLR4, IL18, TERT

Column: 41598_2017_4961_MOESM2_ESM.xls-Supplementary_Data_file_songtc-Unnamed_67
Caption: Dataset 1
Genes (6): SMC1B, TP53BP1, TLR5, PRKAA2, IL18R1, ERCC8

Column: 41598_2017_4961_MOESM2_ESM.xls-Supplementary_Data_file_songtc-Unnamed_68
Caption: Dataset 1
Genes (5): TLR6, SYNE1, IL2, CUL4A, RPS6KB1

Column: 41598_2017_4961_MOESM2_ESM.xls-Supplementary_Data_file_songtc-Unnamed_69
Caption: Dataset 1
Genes (5): CUL4B, TMEM74, TLR7, IL2RA, KNL1

Column: 41598_2017_4961_MOESM2_ESM.xls-Supplementary_Data_file_songtc-Unnamed_70
Caption: Dataset 1
Genes (5): GTF2H2C, DRAM2, IL4, TNF, STAG1

Column: 41598_2017_4961_MOESM2_ESM.xls-Supplementary_Data_file_songtc-Unnamed_71
Caption: Dataset 1
Genes (5): GTF2H3, SYNE2, TOLLIP, ULK2, IL4R
